Paper: PMC11729436
Gene lists read by software from the paper's tables and supplementary files (Rummagene). Names were converted to human gene symbols, whatever the organism studied; row order is not kept.

Column: pt4c00581_si_001.pdf-2-Gene
Genes (6): ABCB1, CYP3A5, FGFR4, NR1I2, PIK3R1, POR
